Gene lists read by software from the paper's tables and supplementary files (Rummagene). Names were converted to human gene symbols, whatever the organism studied; row order is not kept.

Genes (5): SNCA, PINK1, PRKN, LRRK2, RAB39B
Column: pharmaceutics-14-01252.nxml--Genes
Caption: in its increasing popularity [41]. The CRISPR-Cas9 system enables us to edit candidate genes (**Table 1**)  Genes implicated in the development of PD, their loci, proteins, functions, phenotypes, and neuropathologyPARK2PARK 1/PARK 4PARK6PARK7PARK8

Paper: PMC9229276
